Paper: PMC10634308
Source: Rummagene, which extracts columns of genes from supplementary tables. Genes are given as human symbols even where the study used another organism, and not in the table's order.

Column: Table3.XLSX-Sheet1-gene_symbols
Caption: Click here for additional data file
Genes (64): ACHE, ADA, APP, ARHGEF10, ARHGEF4, BDNF, BTG3, C1S, C2, CALCA, CD28, CD4, CD40LG, CD69, CRH, CTSC, CXCL8, DDX41, DEFB1, DLG4, EPO, FCGR3A, FEN1, GFAP, GNPTAB, GRIN1, GRIN2A, HADH, HPSE, HTR1A, ICAM1, IFNA1, IFNG, IL10, IL1B, IL2RB, IL6, IRF6, ITGAM, LAMC2, LEP, MAOA, NCAM1, NOS2, NOVA2, OPN1SW, ORM2, POMC, PRL, PRTN3, PTGDS, REM1, SELP, SEPTIN2, SERPINF1, SGCA, SMUG1, SOD1, SYP, TF, THBS1, TNF, TUB, TYMS

Column: Table3.XLSX-Sheet1-ECS
Caption: Click here for additional data file
Genes (1018): ABAT, ABCB1, ABCC1, ABCC4, ABCG2, ABL1, ABO, ACACB, ACADM, ACAT1, ACE, ACER2, ACHE, ACLY, ACP1, ACP3, ACR, ADA, ADAM17, ADAM33, ADCY10, ADH1B, ADH1C, ADH5, ADK, ADORA1, ADORA2A, ADORA2B, ADORA3, ADRA1B, ADRA1D, ADRA2A, ADRA2C, ADRB2, ADRB3, ADSS2, AGPAT2, AHCY, AHR, AK1, AKR1A1, AKR1B1, AKR1B10, AKR1C1, AKR1C2, AKR1C3, AKR1C4, AKT1, AKT2, ALAD, ALB, ALDH1A1, ALDH1A2, ALDH1A3, ALDH1B1, ALDH2, ALDH5A1, ALDOA, ALK, ALOX12, ALOX15, ALOX15B, ALOX5, ALOX5AP, ALPG, ALPI, ALPL, AMD1, AMPD3, AMY1A, AMY1B, AMY1C, AMY2A, ANG, ANTXR2, ANXA5, APAF1, APCS, APEX1, APOA2, APP, APRT, AR, ARF1, ARF4, ARG1, ARG2, ARHGAP1, ARL5A, ARSA, ASAH1, ATG4B, ATIC, ATOX1, ATP12A, ATP2A1, AURKA, AURKB, AVPR1A, AVPR2, AXL, AZGP1, B3GAT1, B4GALT1, BACE1, BAD, BAG1, BBOX1, BCAT2, BCHE, BCL2, BCL2L1, BHMT, BIRC7, BLVRB, BMP2, BMP7, BRAF, BRD4, BST1, BTK, BTN3A1, C1R, C1S, C5AR1, C8G, CA1, CA12, CA13, CA14, CA2, CA3, CA4, CA5A, CA5B, CA6, CA7, CA9, CALCRL, CALM1, CALM2, CAMK2B, CAMK2D, CAMKK2, CANT1, CAPN1, CASP1, CASP3, CASP7, CASR, CAT, CBFB, CBR1, CBS, CCKBR, CCL5, CCNA1, CCNA2, CCND1, CCNT1, CCR1, CCR2, CCR4, CCR5, CCR8, CD1A, CD209, CD22, CD38, CDA, CDC25A, CDC25B, CDC25C, CDC42, CDC7, CDK1, CDK2, CDK4, CDK5R1, CDK6, CDK7, CDK9, CDKN1A, CEL, CELA1, CERT1, CES1, CES2, CFB, CFD, CFTR, CHEK1, CHIT1, CHRM1, CHRM2, CHRM3, CHRM4, CHRM5, CHRNA7, CISD1, CLEC4M, CLK1, CLPP, CMA1, CNR1, CNR2, COMT, COXFA4, COXFA4L2, CPA1, CPA3, CPB1, CRABP2, CRAT, CREB1, CRHR1, CRYAB, CRYZ, CSF1R, CSK, CSNK1G2, CSNK2A1, CSNK2A2, CSNK2B, CTBP2, CTH, CTNNA1, CTNNB1, CTRB1, CTRC, CTSB, CTSC, CTSD, CTSF, CTSG, CTSH, CTSK, CTSL, CTSS, CTSV, CXCL12, CXCL8, CXCR1, CXCR2, CXCR3, CYP11B1, CYP11B2, CYP17A1, CYP19A1, CYP1A1, CYP1A2, CYP1B1, CYP26B1, CYP2A6, CYP2C19, CYP2C8, CYP2C9, CYP3A4, CYP4F2, DAGLA, DAO, DAPK1, DAPK2, DCK, DCPS, DCXR, DDX39B, DDX6, DGAT2, DHCR24, DHFR, DHODH, DNM1, DNMT1, DOT1L, DPEP1, DPP4, DRD2, DRD4, DTYMK, DUSP3, DUSP6, DUT, DYRK1A, DYRK1B, ECE1, EDNRA, EEA1, EGFR, EGLN1, EGLN3, EIF2AK2, EIF4A1, EIF4A3, EIF4E, ELANE, ELAVL1, ELAVL3, ENPEP, ENPP2, EP300, EPAS1, EPHA2, EPHB4, EPHX1, EPHX2, ERAP1, ERBB2, ERBB4, ERCC1, ERCC4, ERCC5, ERI1, ERN1, ESR1, ESR2, ESRRA, ESRRB, ESRRG, EZR, F10, F11, F2, F2R, F3, F7, F9, FAAH, FABP3, FABP4, FABP5, FABP6, FABP7, FADS1, FAP, FASN, FBP1, FCAR, FDPS, FECH, FEN1, FFAR1, FFAR4, FGF1, FGF2, FGFR1, FGFR2, FGG, FGR, FHIT, FKBP1A, FKBP1B, FKBP3, FLT1, FLT3, FLT4, FNTA, FNTB, FOLH1, FOS, FPR1, FTO, FUT4, FUT7, FYN, G6PC1, G6PD, GABBR1, GABBR2, GABRA1, GABRA6, GABRQ, GABRR1, GALE, GALK1, GART, GATM, GC, GCDH, GCGR, GCK, GFER, GGH, GGPS1, GLI1, GLI2, GLO1, GLP1R, GLRA1, GLRA3, GLRX, GLTP, GM2A, GMPR, GMPR2, GNB1, GNG2, GNPAT, GNPDA1, GP1BA, GPBAR1, GPI, GPR174, GPR18, GPR34, GPR35, GPR55, GRB2, GRK6, GRM2, GRM5, GRM7, GRM8, GSK3B, GSR, GSTA1, GSTA2, GSTA3, GSTK1, GSTM1, GSTM2, GSTO1, GSTP1, GSTT2B, GSTZ1, HADH, HAGH, HCAR2, HCK, HCRTR1, HCRTR2, HDAC1, HDAC10, HDAC11, HDAC2, HDAC3, HDAC4, HDAC5, HDAC6, HDAC7, HDAC8, HDAC9, HEXB, HIF1A, HINT1, HK1, HK2, HKDC1, HMGCR, HMOX1, HNF4A, HNF4G, HNMT, HPN, HPRT1, HRAS, HRH1, HRH2, HRH4, HSD11B1, HSD11B2, HSD17B1, HSD17B11, HSD17B14, HSD17B2, HSD17B3, HSD17B7, HSD3B1, HSP90AA1, HSP90AB1, HSPA1A, HSPA1B, HSPA8, HSPD1, HSPE1, HTR1A, HTR2A, HTR2C, HTR6, HTR7, HTT, IARS1, ICAM1, ICAM2, ICMT, IDH1, IDO1, IGF1, IGF1R, IGF2, IGF2R, IGFBP1, IGFBP2, IGFBP3, IGFBP4, IGFBP5, IGFBP6, IKBKG, IL2, IL6, IMPA1, IMPDH1, IMPDH2, INSR, ISG20, ITGAL, ITK, ITPKA, IVD, JAK2, JAK3, KAT2B, KCNA3, KCND3, KCNH2, KCNK2, KCNK3, KCNK9, KCNMA1, KCNN1, KCNN2, KCNN3, KDM1A, KDM2A, KDM3A, KDM4A, KDM4C, KDM4E, KDM5C, KDM6B, KDM7A, KDR, KIF11, KIF5B, KIT, KLK1, KLK2, KMO, KYAT1, LCK, LCN2, LDHA, LDHB, LGALS2, LGALS3, LGALS7, LGALS7B, LGALS9, LIMK1, LIPA, LIPE, LNPEP, LPAR1, LPAR2, LPAR3, LPAR4, LPAR6, LRRK2, LSS, LTA4H, LTB4R, LYN, LYPLA1, LYPLA2, LYZ, MAN1B1, MAOA, MAOB, MAP2K1, MAP2K2, MAP2K4, MAP3K8, MAPK1, MAPK10, MAPK12, MAPK14, MAPK3, MAPK8, MAPK9, MAPKAPK2, MAPKAPK5, MAPT, MB, MC4R, MCHR1, MCL1, MDM2, ME2, MELK, MEN1, MET, METAP1, METAP2, MGAM, MGAT2, MGLL, MIF, MME, MMP1, MMP12, MMP13, MMP14, MMP16, MMP2, MMP3, MMP7, MMP8, MMP9, MPEG1, MPG, MPO, MT-ND1, MT-ND2, MT-ND3, MT-ND4, MT-ND4L, MT-ND5, MT-ND6, MTAP, MTHFD1, MTNR1A, MTNR1B, MTOR, MYOC, NAAA, NAALAD2, NAE1, NAMPT, NCEH1, NCOA1, NCOA2, NCS1, NDST1, NDUFA1, NDUFA10, NDUFA11, NDUFA12, NDUFA13, NDUFA2, NDUFA3, NDUFA5, NDUFA6, NDUFA7, NDUFA8, NDUFA9, NDUFAB1, NDUFAF1, NDUFAF2, NDUFAF3, NDUFAF4, NDUFB1, NDUFB10, NDUFB11, NDUFB2, NDUFB3, NDUFB4, NDUFB5, NDUFB6, NDUFB7, NDUFB8, NDUFB9, NDUFC1, NDUFC2, NDUFS1, NDUFS2, NDUFS3, NDUFS4, NDUFS5, NDUFS6, NDUFS7, NDUFS8, NDUFV1, NDUFV2, NDUFV3, NEK1, NEK2, NEK6, NFE2L2, NFKB1, NFKBIA, NGFR, NLRP1, NLRP3, NME2, NMNAT1, NMNAT3, NMUR2, NNT, NOS2, NOS3, NOX1, NOX4, NPBWR1, NPC1, NPC1L1, NPR3, NPY5R, NQO1, NQO2, NR1H2, NR1H3, NR1H4, NR1I2, NR1I3, NR2E3, NR3C1, NR3C2, NRAS, NSD2, NT5E, NT5M, NUAK1, NUDT9, OAT, ODC1, OGA, OPRD1, OPRM1, OTC, OXER1, OXTR, P2RX7, P2RY10, P4HB, PABPC1, PADI4, PAH, PAK6, PAM, PAPSS1, PARP1, PARP10, PCK1, PCMT1, PCNA, PCSK7, PCTP, PDE10A, PDE2A, PDE3B, PDE4A, PDE4B, PDE4D, PDE5A, PDE7A, PDGFRB, PDHB, PDK1, PDK2, PDK4, PDPK1, PFKFB3, PGAM1, PGD, PGF, PGR, PHF8, PIK3CA, PIK3CB, PIK3CG, PIK3R1, PIM1, PIM2, PITPNA, PKIA, PKLR, PKN1, PLA2G10, PLA2G1B, PLA2G2A, PLA2G2C, PLA2G2D, PLA2G4A, PLA2G4B, PLA2G5, PLA2G6, PLA2G7, PLAA, PLAT, PLAU, PLEKHA4, PLG, PLK1, PLK4, PMS2, PNMT, PNP, PNPO, POLA1, POLB, POLH, POLI, POLK, POLL, POLM, PON1, PPARA, PPARD, PPARG, PPCDC, PPIA, PPP1CA, PPP1CC, PPP5C, PREP, PRKACA, PRKCA, PRKCB, PRKCD, PRKCE, PRKCG, PRKCH, PRKCQ, PRKCZ, PRKDC, PROCR, PRSS1, PSAP, PSMB5, PSMD14, PSPH, PTAFR, PTGDR2, PTGER1, PTGER2, PTGER3, PTGES, PTGS1, PTGS2, PTK2, PTK2B, PTPN1, PTPN11, PTPN13, PTPN2, PTPRS, PYGL, PYGM, QDPR, QPCT, RAB11A, RAB5A, RAB9A, RAC1, RAC2, RAF1, RAN, RAP2A, RARA, RARB, RARG, RBP4, REG1A, RELA, REN, RET, RFK, RGS8, RHOA, RIDA, RIPK2, RNASE2, RNASE3, RNASE4, RNASEH1, RND3, RORA, RORB, RORC, RPS6KA3, RPS6KB1, RTN4R, RXRA, RXRB, S100A9, S1PR1, S1PR2, S1PR3, S1PR4, S1PR5, SCARB1, SCN2A, SCN5A, SDS, SEC14L2, SELE, SELP, SERPINA1, SERPINA6, SERPIND1, SERPINE1, SETD7, SFRP1, SHBG, SHMT1, SIGMAR1, SIRT2, SLC13A5, SLC15A1, SLC16A1, SLC22A1, SLC22A12, SLC22A2, SLC22A3, SLC22A6, SLC22A8, SLC25A20, SLC28A3, SLC29A1, SLC2A1, SLC37A4, SLC47A1, SLC5A1, SLC5A11, SLC5A2, SLC5A4, SLC6A11, SLC6A12, SLC6A2, SLC6A3, SLC6A4, SMAD3, SMO, SMPD2, SNCA, SOAT1, SOD2, SORD, SPARC, SPHK1, SPHK2, SPR, SQLE, SRC, SRD5A1, SRD5A2, SREBF2, SRM, ST14, ST3GAL3, ST6GAL1, STAT1, STAT3, STK17B, STS, SULT1A1, SULT1E1, SULT2A1, SULT2B1, SYK, TAAR1, TACR1, TACR3, TAP1, TARS1, TAS2R31, TBXA2R, TBXAS1, TDP1, TEK, TERT, TGFB2, TGFBR1, TGFBR2, TGM2, TGM3, THRA, THRB, TK1, TLR2, TLR4, TLR9, TMIGD3, TNF, TNK2, TNKS, TNKS2, TNNC1, TNNI3, TNNT2, TOP1, TOP2A, TPH1, TPI1, TPMT, TPSB2, TRAPPC3, TRDMT1, TREM1, TRPA1, TRPM8, TRPV1, TRPV4, TSPO, TTPA, TTR, TUBB1, TUBB3, TYMP, TYMS, TYR, UAP1, UCK2, UMPS, VCAM1, VCP, VDR, VEGFA, WARS1, WAS, WDR5, WEE1, XDH, XIAP, XPO1, YARS1, YWHAG, ZAP70

Column: Table3.XLSX-Sheet1-NOS2
Caption: Click here for additional data file
Genes (15): ACHE, ADA, APP, C1S, CTSC, CXCL8, FEN1, HADH, HTR1A, ICAM1, IL6, MAOA, SELP, TNF, TYMS

Column: Table3.XLSX-Sheet2-node1
Caption: Click here for additional data file
Genes (12): ACHE, ADA, APP, C1S, CXCL8, FEN1, HTR1A, ICAM1, IL6, MAOA, NOS2, SELP

Column: Table3.XLSX-Sheet2-node2
Caption: Click here for additional data file
Genes (12): ADA, APP, CXCL8, HADH, HTR1A, ICAM1, IL6, MAOA, NOS2, SELP, TNF, TYMS
